Paper: PMC9072411
Source: Rummagene, which extracts columns of genes from supplementary tables. Genes are given as human symbols even where the study used another organism, and not in the table's order.

Column: 41467_2022_30126_MOESM4_ESM.xlsx-Raw_Screen_Data_B1-U6_gene; 41467_2022_30126_MOESM4_ESM.xlsx-Raw_Screen_Data_B1-H1_gene; 41467_2022_30126_MOESM4_ESM.xlsx-Raw_Screen_Data_B2-U6_gene; 41467_2022_30126_MOESM4_ESM.xlsx-Raw_Screen_Data_B2-H1_gene; 41467_2022_30126_MOESM4_ESM.xlsx-Filtered_Screen_Data_B1_2-U6_gene; and 10 more
Caption: the log2-fold-change (LFC) of sgRNA abundance at fifteen days over plasmid DNA (Supplementary Data **1**)  Supplementary Data 1
Genes (63): BCL2L1 EEF2 MCL1 MTCH1 MTCH2 SLC16A1 SLC16A11 SLC16A7 SLC22A4 SLC25A1 SLC25A10 SLC25A11 SLC25A12 SLC25A13 SLC25A14 SLC25A15 SLC25A16 SLC25A17 SLC25A18 SLC25A19 SLC25A2 SLC25A20 SLC25A21 SLC25A22 SLC25A23 SLC25A24 SLC25A25 SLC25A26 SLC25A27 SLC25A28 SLC25A29 SLC25A3 SLC25A30 SLC25A31 SLC25A32 SLC25A33 SLC25A34 SLC25A35 SLC25A36 SLC25A37 SLC25A38 SLC25A39 SLC25A4 SLC25A40 SLC25A41 SLC25A42 SLC25A43 SLC25A44 SLC25A45 SLC25A46 SLC25A47 SLC25A48 SLC25A5 SLC25A51 SLC25A52 SLC25A53 SLC25A6 SLC30A6 SLC30A9 SLC37A4 UCP1 UCP2 UCP3

Column: 41467_2022_30126_MOESM7_ESM.xlsx-All_Data_Sig_0_02-X1
Caption: interaction that scored in at least one media condition (Fig. 3a and Supplementary Data **4**)  Supplementary Data 4
Genes (19): BCL2L1 EEF2 MCL1 MTCH2 SLC16A1 SLC16A11 SLC25A19 SLC25A30 SLC25A31 SLC25A32 SLC25A33 SLC25A36 SLC25A37 SLC25A39 SLC25A42 SLC25A43 SLC25A45 SLC25A6 SLC30A9

Column: 41467_2022_30126_MOESM7_ESM.xlsx-All_Data_Sig_0_02-X2
Caption: interaction that scored in at least one media condition (Fig. 3a and Supplementary Data **4**)  Supplementary Data 4
Genes (24): BCL2L1 MTCH1 SLC16A1 SLC25A1 SLC25A11 SLC25A13 SLC25A14 SLC25A16 SLC25A19 SLC25A2 SLC25A20 SLC25A25 SLC25A26 SLC25A28 SLC25A3 SLC25A32 SLC25A33 SLC25A35 SLC25A36 SLC25A37 SLC25A39 SLC25A40 SLC25A5 SLC30A9

Column: 41467_2022_30126_MOESM8_ESM.xlsx-SLC25-Annotated_Gene_Symbol
Caption: This procedure for finding genetic interactions highlighted nine SLC2**5**  Supplementary Data 5
Genes (53): MTCH1 MTCH2 SLC25A1 SLC25A10 SLC25A11 SLC25A12 SLC25A13 SLC25A14 SLC25A15 SLC25A16 SLC25A17 SLC25A18 SLC25A19 SLC25A2 SLC25A20 SLC25A21 SLC25A22 SLC25A23 SLC25A24 SLC25A25 SLC25A26 SLC25A27 SLC25A28 SLC25A29 SLC25A3 SLC25A30 SLC25A31 SLC25A32 SLC25A33 SLC25A34 SLC25A35 SLC25A36 SLC25A37 SLC25A38 SLC25A39 SLC25A4 SLC25A40 SLC25A41 SLC25A42 SLC25A43 SLC25A44 SLC25A45 SLC25A46 SLC25A47 SLC25A48 SLC25A5 SLC25A51 SLC25A52 SLC25A53 SLC25A6 UCP1 UCP2 UCP3
